Paper: PMC12667148
Gene lists read by software from the paper's tables and supplementary files (Rummagene). Names were converted to human gene symbols, whatever the organism studied; row order is not kept.

Column: 40478_2025_2155_MOESM9_ESM.docx-2-Name
Genes (6): BDNF, C3, IL18, NTRK2, PTX3, TNF
